Source: Rummagene, which extracts columns of genes from supplementary tables. Genes are given as human symbols even where the study used another organism, and not in the table's order.

Genes (9): AKT2, PTEN, AKT1, INPP4B, ERBB2, PDK1, KRAS, EGFR, FGFR1
Column: tcrm-17-193.nxml--Gene_Protein

Paper: PMC7943556
